Paper: PMC10150242 (part 5 of 6)
Source: Rummagene, which extracts columns of genes from supplementary tables. Genes are given as human symbols even where the study used another organism, and not in the table's order.

Column: mcr-22-0635_supplementary_table_s3_suppst3.xlsx-Log2_ratios_2-Gene_names
Caption: Proteomics MeT5A isogenics and MPM cell lines  Click here for additional data file
Genes (1860): DHX29 TYMS LSM12 CAND1 NOP2 RPL6 EIF2S2 PSMC4 CA8 SLC25A1 GSK3B COPS8 THBD NUP93 RTN4 MOV10 MARCKSL1 YTHDF2 HSPB1 HNRNPF SART3 KNSTRN PHB1 NAMPT EBNA1BP2 AK1 PRDX4 OPTN DNAJC5 RPS2 PHB2 SMNDC1 ELOC HNRNPL PLOD1 GPD2 ATP5F1C EIF2S1 PKP2 MYO1E TJP2 EIF2AK2 HSD17B10 IGBP1 VPS35 SERBP1 LASP1 CIZ1 OSBP NDUFA8 RPS9 TUBB4A EIF3K PPME1 CALB2 ACBD3 EIF4H TRIM25 NRBP1 PQBP1 MCAM PLEC IFITM3 NASP CDH2 CHMP4B ATF7IP DDX42 RBM25 MCM7 SMC1A KPNA4 RAN ESYT2 DEK NUP50 PDLIM1 UACA TRAM1 MTCH2 SLC16A3 SPR TMX3 CACYBP AHCY TARDBP HMGCS1 STK10 PSMC3 CAPN1 SHMT1 YBX3 SRP68 DDX18 EIF5B DPYSL2 RPA2 CDC42BPB AFAP1 CTNNA1 WDR44 TMEM109 CCDC178 NCAPH DHX9 RPL8 GLS DDX31 RPL13 CCDC124 KHSRP SMTN ARHGAP18 LGALS3BP ADARB1 MTIF2 NDUFAF2 NONO SUB1 FKBP9 PABPC1 MYH9 PSMD4 GON7 SBDS DDX23 OAT SMARCC2 SHMT2 EEF1A2 DBN1 ACOT7 NACA ABHD12 PTRH2 HADHB CDC42 NUFIP2 AMOTL2 RBX1 TMEM43 ANP32B HNRNPA3 ENDOD1 ANLN PGM3 OPA1 CCT6A BAX FLII CPSF7 GTF3C4 BAG2 FUS ATP5F1A COX4I1 DDB1 CHTOP NIBAN1 BYSL SRPRB COTL1 MCM2 ARMC9 ENY2 NDRG3 RELA PAPSS2 RPL7 VCP LARP1 CKAP5 LSM14A TKT EDC4 ETHE1 SDC4 NAPG RAB5C ASPH EML4 ATP6AP1 CAD PICALM MYL9 RAD23A FABP5 EIF3J MAPK1IP1L VASP RPS13 NUBP2 SERPINB1 SUPT5H IFT57 IARS1 ALDOC YWHAE STT3A CARS1 SNRNP70 SERPINH1 HK2 TMED4 RRP8 LETM1 EPB41L2 RANGAP1 VIRMA EEA1 S100A10 XPNPEP1 COIL TPM1 PPP1R7 SNRNP200 LAP3 RPL21 CCT2 PTRHD1 G3BP1 TBCA HSPA8 RBM12 NUDCD2 DBI TMBIM1 WDR3 CD99L2 SUCLA2 SYAP1 DNAJA1 LMNA MRPS23 NENF DNAJC8 THOC3 RAB10 AGTRAP PDIA3 ZW10 ENAH SF3A3 STX7 RPS18 RPL18 DDX10 SDF4 SLC25A11 NARS1 NDUFV2 DDX3Y SELENOI PABPC4 PSEN1 HSPH1 RRS1 MRPS5 CLTC NUP205 PPT1 SART1 IST1 CFAP46 CEP170 APLP2 DSTN NDUFB1 PSMC2 SRSF7 FAM114A2 CLIC4 TPD52 ATP6V1D RPS7 RPL28 UFD1 LAMTOR1 DDX21 EHD4 HNRNPK PLOD3 RPS19 SMARCA5 PDHX RPL36 VPS18 IAH1 POLR2D MECR TOR1AIP1 RPL27 KIF4A SCAF4 RPN1 RBM14 DAP3 SQLE KGD4 TRIP10 SOWAHB AK2 FUBP3 HDDC2 MSN CALR RPS5 ATP6V1C1 ACAT2 GPKOW ZNRD2 SLC16A1 GOLGB1 RSL1D1 COX5A AAMDC PSMA2 SNU13 PSMA5 GSN PSMA3 NUP35 SRSF9 CDC27 ALDH3A2 TMX1 MYCBP LDHA PGM1 CPPED1 EXOSC7 CASP4 SFXN1 NCAPD2 SORD SLIRP PEG10 CDC26 HNRNPC CNDP2 NPM1 CIAPIN1 PTX3 FOSL1 GALK1 SMC4 MYH14 RPL12 PRMT5 ACTG1 SEC24C RFC4 PDIA6 CTTN ARHGEF1 EIF3G FN3KRP PLP2 RTF2 KPNB1 MRPS14 UAP1 NOP56 RPS14 PRDX6 SDC1 PFDN1 YTHDF3 SETD3 SKIC8 PKM PDAP1 MRPS31 DNAJB11 MAP2K2 LSM8 DDOST RPS27L CISD1 STOM PTPN1 SRI H1-0 NAXE CRK AP1S1 POLR1G PTCD3 TARS1 TP53BP1 RAD21 EDF1 CHMP6 NELFA PEX19 SYMPK PEX14 DECR1 ERH KARS1 CCDC93 HNRNPA2B1 GSDME LMO7 SMARCA1 TUFM COPB2 NAA50 EHD1 ALDH2 RAPH1 ALCAM LRPPRC MANF DAB2 ERO1A SMARCB1 PPP3CA IMMT SSR1 TUBB ILF3 MCM3 PDCD6IP JUND ETF1 SNAPIN RPL35 RBM42 CD9 DPP9 NNT BST2 PPAT SOD1 SRSF3 HNRNPDL SSRP1 DKC1 H4C1 HECTD1 HAGH NAP1L4 TMOD3 LIMK1 PSKH1 IPO5 BOP1 RPS23 TXNDC5 RPL31 RACGAP1 POGZ NCEH1 MTHFS OARD1 ANXA5 DAZAP1 GART ARL2 CUTA EIF2D UBXN1 ARPC5 RANBP2 ARHGDIA DYNC1H1 SLC25A6 TRIP6 EIF4A1 TALDO1 TCHH CAPZA1 ANP32A CHD4 CAVIN1 EFEMP2 UPF1 CTPS1 IMPDH2 GNAI1 PPP1CB ANKRD2 SCAMP2 RRM2 SUMO2 QSOX2 TXN ITGB1 SRCAP PPP1CA LRRC41 ABCE1 C1QBP PPP1R18 TES EHD2 ACTB PSMB4 PRMT1 VIPAS39 EIF3E PPP1CC ECHS1 H1-2 SCARB2 TACC1 LRPAP1 ATP6V1E1 LMNB1 SERF2 GANAB HNRNPR RPS8 VAT1 BAG3 BCLAF1 PDCD6 BSG MCM4 PFN1 ZC3H6 TMED10 TFAM EIF3A PEPD MAP7D1 SAP30BP YWHAQ RPS25 ALDH7A1 CCDC9 GPI ARFIP2 ANKLE2 YWHAZ PSMB6 ARFGEF2 ITGA3 YIF1A RPS4X ANXA3 EGFR EHBP1L1 EIF2B5 TP53RK GNS WBP11 SNW1 TTLL12 SUMO3 RPS3A GSTO1 TEX264 KHDRBS1 TIMM50 SLC3A2 PDLIM5 TOP2B MAP4K4 PES1 NHERF1 PRKDC CKAP4 GPX1 DLAT SEC16A LAMB1 DTYMK RCC2 UTP6 MYL6 TMSB4X SLX9 SLC25A3 CD46 AHNAK2 VPS4A VPS29 ARHGAP1 LARP4 OTUB1 SPTLC1 VARS1 DDX27 RNH1 EDIL3 CSE1L SPAG9 YAP1 PPL PAWR OXCT1 HSP90AB1 PRKCA CETN3 MAPRE1 PGM2 ACACA TXNDC9 CARMIL1 CAPZA2 HK1 LIMA1 GTF3C5 RPS27 GLIPR1 CBX5 HINT2 ASNS FERMT2 TBL1XR1 FARSA TOR1AIP2 ERC1 PSME1 CIRBP DNAJB1 ERLIN1 NIBAN2 THOC2 GRIPAP1 RPAP3 RCN1 TYMP BLTP2 PPM1G FLNA PSMD8 FTL CYRIB TMSB10 PSMB7 XRCC5 EEF1G APP KIF21A BIN1 IPO7 MAT2B EMG1 ATP6V1B2 DNM1L STAU1 TPM3 SH3GL1 FTH1 FXR1 FBL BCL2L13 WARS1 H3-7 S100A11 LRRC59 RHEB ISG15 DSG2 RPL30 ILF2 NHP2 PDXDC1 EIF3M ACLY NFIC SERPINE1 LSM5 EZR TSPAN3 ECE1 LZTFL1 PTBP1 U2SURP PPFIBP1 SP100 KRR1 DNTTIP2 MRI1 G6PD LMCD1 TSTD1 RABAC1 VAMP8 PPIL1 EIF4A3 LONP1 POGLUT3 GGT7 STK24 CETN2 TSLIG3B GNL1 PACSIN2 ELAC2 CBX1 SNX1 CBFB KTN1 SSR4 TMX2 ACSF2 C19orf25 GIGYF2 MARCKS RUVBL1 ASPSCR1 SSB TSR1 DNAJB2 PITPNA EIF3B S100A16 AKAP8 STAM TATDN1 MRPS18B UTRN POLDIP3 PAK2 RPL29 H1-3 USP47 PFDN6 PCK2 RPLP1 UCHL5 IFI35 SRRM1 AP3S1 PSMC5 LAMTOR4 FTSJ3 RPL15 PGD RPL23 DUT COPE ACTN1 NDUFB9 NUP98 PYGB DNAH8 KCTD5 EPS8 GPX4 DLGAP5 PAFAH1B2 TIMM44 THBS1 NTPCR NDUFS4 TCEA1 PPP1R14B PFKM AGFG1 CDC37 CPNE1 CDC5L FLNB SACK1G BCAP31 COPG1 HDDC3 EIF6 NOP16 PYM1 MXRA7 OSBPL8 GPC1 NOSIP SEC23A SEC31A COPZ1 HNRNPA0 PLS3 ATP2B1 COX5B HSPD1 PSMC1 CENPF BAIAP2 GPS1 ATP1B3 PGRMC2 ICAM1 NT5C3A EPS15L1 CLPTM1 ROCK1 TOLLIP COPRS UFL1 MRPL11 SRSF5 PPP6R3 OGT GOLGA2 DNAJC2 MDC1 ZC3HAV1 PDZD8 DCTN3 INA KLC2 RPL3 H2AC21 MELTF MACROH2A1 HMGA2 ELOB UBAP2 UQCRC2 PDIA4 CA9 DNAJC9 TMEM41B UCHL3 PPP2R5D GDI2 EEF1B2 UTP14A SHC1 ARFIP1 ABI1 TANC1 PLCG1 CCT3 KPNA1 RAB7A PBK RDX ALDH1A3 RCN2 BTF3 RNPS1 AKAP13 PEA15 TMED9 CMPK1 ADSL OXSR1 NDUFA2 MAT2A APRT UBE2Z ACTR3 PRPF19 ITGA5 ATP2B4 MRGBP PFDN5 SRM CHMP4A RPL35A PSMB1 TRMT61A CLIC1 DIP2B SCD C12orf57 PON2 CYFIP1 RAB13 SNRPD2 SYNCRIP SLC7A5 TRIM28 FSTL1 CENPV NT5E SSBP1 MTHFD1 SACM1L COX6B1 SIPA1L1 PPP5C FAU YARS2 PRKAR1A CANX PRPS2 KRT19 LPP FDPS SPART AKT1S1 TPM2 EPRS1 DYNC1LI2 KIF11 LYAR UBA1 CHCHD3 SH3GLB1 EIF1B RPS20 RTRAF PARVA HMGB3 ADD2 LUC7L3 EIF3I RANBP1 METAP2 ETFA RANBP3 TWF1 CNOT1 SCAMP3 GDI1 PGK1 TST LARS1 HNRNPUL1 CDC42EP4 GLMN GCLC HNRNPAB CHERP HS1BP3 ATG3 S100A6 EPPK1 MYBBP1A IARS2 ASF1A RPL37A DENR MCCC2 RPRD1B CLIC3 ENO2 SQOR SH3KBP1 CFL2 ICAM5 MACROH2A2 HYOU1 SF3B1 CCAR2 DST RNF40 NEDD4L GET4 HDLBP EPS15 FKBP5 TBL2 TXNRD1 ESYT1 ARPC3 BASP1 PSMA4 CKB STMN1 BUD31 PRDX5 KRI1 UQCRC1 UBE2M FXR2 UTP18 SKP1 PARP1 ATP2A2 ATP5PB DDX5 OBSCN NFXL1 PFDN2 GLO1 LGMN GGCT PTPN12 VAPA TAF15 TXLNB DNAJB4 SRP72 GATD3 ACTR10 ARFGAP2 PDCD5 LIG1 POR TNXB HLA-A DDX1 PFN2 DPP3 ACIN1 CSDE1 TRIP11 COA4 GSTP1 UFM1 IDE RNF114 RPS21 STX8 HSPE1 VAMP3 SCP2 VDAC2 HSPA4 RBM3 HNRNPU C12orf43 EIF3L CAPG VAC14 MAP2K4 AAK1 SPATS2 PSMD2 GYPC MTPN CNN3 KIF23 GOSR1 ZWINT OSBPL3 RPS28 API5 DIAPH1 EIF4E QTRT1 ATXN2 RBM10 ARCN1 MRE11 SP1 NEDD1 EEF1D DHRS7 UBA2 RPL27A OGA RPL9 JMJD6 MTSS2 CAST SUCLG1 RBM8A CIT PDHB PPP2R1A VDAC1 CNPY2 SLC35E1 EIF4G1 ATXN10 SCRN1 H1-5 BANF1 CLTA ARPC2 RARS1 AIMP1 SEC61G PSAP IQGAP1 ANP32E TRA2B PRPF8 NNMT TXLNA RTN3 LEMD2 AP2A1 CD44 HIF1AN MATN2 SNRPA1 MRPL40 CAVIN3 GALNT2 ERGIC3 PSMA6 PTK7 CWC15 PPDPF PSMG1 PGLS PRDX1 CEBPB MDH2 CD2AP PSME3IP1 DRG1 RRP1 GTPBP4 LSM3 PPP1R12C PSMA7 SNX2 PARK7 ZNF593 ESD EWSR1 RPS6 CELF1 TSN WASF2 ITPA ATP6V1A HSPA6 CCDC80 TJP1 LRRC47 GNL3 CARHSP1 AKR1A1 MSI2 TAGLN2 PPIA STAT1 TIMM13 NSUN2 MKX NME1 RTF1 GGA3 PSMB8 ALKBH5 PRRC2C SMARCE1 TOP1 COPG2 NLN PYCR2 PBXIP1 YLPM1 DLD CD81 TCOF1 PSMD1 COPS3 FUBP1 MSH6 PAICS PHGDH UBXN7 NSFL1C NPC1 SRP14 RBM4 GOLPH3 IKBIP GCC2 IDI1 GOLM1 LIMCH1 POLR2E HGS GNAI2 CCT8 CERS2 GLRX5 SPTAN1 EXOSC3 DNAJA2 METAP1 MLEC HNRNPM TMPO ATP5PD CAP1 U2AF2 PTMS STIP1 GNG12 CS DPF2 P3H1 SLC1A4 SNRPA EPHA2 DDX47 UBAP2L PSMD13 CXADR ATP5PF RAB2A ACAA2 CYB5A CD99 SCFD1 VCL NDUFS6 DDAH1 RPL7A FAM120A WRAP53 DLST SON MIF RDH11 REEP5 LRRFIP1 SGTA CLTB PTPN11 ATP5F1D KPNA3 LGALS1 DAG1 ALDH1A2 SLK NAPA CNN2 TFB2M GOT2 RBM34 DCTN2 TUBB6 PSME2 MAOA PPP6R1 ROCK2 TAX1BP3 CAPNS1 MRPL4 AHNAK SEC22B PPIB RPL38 ERGIC1 EFTUD2 RTCB COX17 SND1 ARL2BP SFN ME2 EIF4G2 SF3B4 NUCB1 SEC13 F8A1 VASN COPS4 CSRP1 TPI1 CBR1 PPP1R12A CLIP1 RPL11 AARS1 MARK2 NES ARFGAP1 ETFB CAPN2 AHSA1 DNAJC11 HIGD1A ATL3 ACTN4 SNX5 PAFAH1B1 TMEM263 CORO1B COPA TSR2 ANXA7 PCNA DCTPP1 RRBP1 NAA30 LMAN2 LRRFIP2 FADS2 TIPRL CLINT1 ECI2 EPS8L2 GNG5 H1-10 UBE2K P4HA2 CYB5R3 ZYX DNPH1 DPYSL3 CD47 GOT1 YARS1 MATR3 HEATR6 PTBP3 PTGES3 UQCRFS1 THBS3 SRSF1 PAPSS1 PLOD2 ENO1 FKBP4 BUB3 ACTBL2 RPLP2 P4HA1 NDUFB11 PNKD EPB41L3 UBE2D3 RAI14 TPT1 NUDT5 ACADVL S100A13 APEX1 SF3B2 DYNLT1 IFI16 RALY DR1 UBE2O HYPK CCT5 TBCB USP5 THOC1 LDHB GSTK1 RBBP4 SF1 XRCC6 PAK4 SRSF11 PKN2 EIF1 MCM5 HM13 KDM3B HEXIM1 ELAVL1 ECHDC1 MACF1 PAFAH1B3 CDV3 TPX2 CALU SUPT16H PARN ANXA11 LTA4H SRRM2 HBS1L AHCTF1 DLGAP4 NAA10 EXOSC4 RBM39 RPS15 PPFIA1 ABCF1 SFXN3 PDLIM7 SRRT COL6A1 PPID UCHL1 MAP4K5 KIF5B B2M TFRC BLOC1S2 GTF3C3 SMS MPRIP EIF4B SRPK1 DDAH2 XPO1 TUBB4B MPST JPT1 BTF3L4 APOB RAB14 CTNND1 GNAS PCBP2 MVP TPBG TMEM165 NANS PSMC6 FARSB ITGAV ALDOA FHL1 NUMA1 HSPBP1 ALYREF USP14 TAF10 EPB41L1 GCN1 SEPHS1 SVIL UROD STOML2 BLVRB DDX3X MAGED2 HMGA1 PEBP1 CYBRD1 RAB2B NAGK TOMM34 YWHAB CALD1 MRPL30 SMC3 RAB1A ZBTB38 TPP2 NDRG1 RNF20 ADAD1 SRXN1 CTSB FKBP3 CHCHD6 IDH1 SPCS2 USO1 HP1BP3 SRPRA PRPF40A SNX6 MAVS LMAN1 PDCD11 IK VPS26A CCDC47 SCAMP1 CHMP5 ITGB4 VMP1 TBC1D5 NUCKS1 PIN4 MDH1 HDGF SDHB NEMF ATIC TSC22D2 UBR4 ZPR1 SUMF2 SEC23B FEN1 GTF2I SFPQ LGALS3 SMU1 BZW1 AK3 PNN TXN2 JUN CAV2 DNAAF5 NIT2 DYNLL1 PYGL CZIB MTAP ADSS2 ACTL6B FAM107B TOP2A CAPZB DDX46 EFHD2 ZC3H15 LSM14B FKBP15 ACSL3 CHCHD4 ARHGEF10 ZNF326 SMAD4 IRGQ SH3PXD2B CMTM6 VRK1 SRP54 KRT18 ANXA4 MAP2K1 MYOF NEDD4 STXBP2 RAB11FIP5 HNRNPH1 RPS4Y1 MTA2 YWHAH HSPA9 ELOA PARD3 SSR3 SF3A1 NUP210 MAP4 TRIR SQSTM1 ZNF185 MTDH TOMM70 IL18 PTPN14 STAT3 RRM1 SKIC3 UBE2C RFTN1 HCFC1 ACO1 AGAP2 RACK1 EEF2 RPL23A MKI67 RECQL PSME3 IPO9 NUDC CDS2 HSP90B1 ATXN2L GMPS CCNB1 CLPP LAMP1 UBA6 POLE4 PPA1 DNM2 CAV1 SARNP GFM1 G3BP2 FASN PRDX3 HTATSF1 CNP IWS1 RNASEH2A GALE COPB1 LEMD3 THRAP3 AIDA TPM4 CRIP1 BRCC3 RNF213 PYCR1 PRDX2 TTC1 NRP1 SF3B6 SMARCC1 SHFL ARPC5L UGP2 FH MAP1B TRIB1 RAVER1 TPD52L2 HNRNPH3 TRIP12 MYO1C RPS11 NUP214 CCN1 TRAP1 NACC1 PCLAF ATP5F1B BLVRA PPP1R13L USP11 HSDL2 CLCC1 AKR1B1 GAPDH EIF2A RBBP7 STRN PSMF1 CD109 NPM3 TOMM22 TBCE DDX17 CUL4B DARS1 CAPRIN1 NAV1 PELP1 RRP12 FNDC3A ACTR1A PSMD11 EXOC7 DHX8 DHX15 RPS3 CKS1B NOLC1 INF2 COPS7B GAK MKKS PTMA CERT1 REXO2 CCDC12 PNP GBE1 STMN2 LMNB2 PSMA1 SPTBN1 ACTR2 EMD PLS1 VTA1 CAVIN2 PDS5A RPL24 GJA1 PRPF6 DFFA MRPL17 SPARC SNX3 FCRL3 SRP9 NAP1L1 NMT1 PUF60 TNIK RPL18A SEC61B PML CCDC6 THUMPD1 PGRMC1 RAB8A MESD TRADD PSMD3 GOLIM4 UQCRB SIRAL1 GRPEL1 FSCN1 TLN1 SLTM ANXA1 IGF2BP2 AGPS PDLIM2 ORMDL3 ITGA6 FN1 CARM1 GSS ESF1 CTSZ ADPRS HMOX2 LUZP1 AJUBA C1orf198 RPL19 GAPVD1 CNOT12 FDFT1 FLYWCH2 SMC2 UTS2 RPL34 RAB5B FLNC YBX1 YIPF5 PTGIS GTF2F1 PDXK CPSF6 ERP29 EMC8 TXNL1 ACO2 VIM TXNDC12 FKBP2 AKAP12 ZFR GRSF1 RUVBL2 PSMD7 ANXA6 SUGT1 CFL1 HSP90AA1 OLA1 SMARCA4 TNS3 CORO1C EIF5 CCT4 HIBADH TAGLN PFKL PNO1 NUCLEOLIN CYCS HSPA2 CROCC HINT1 TCP1 SOD2 STRAP MYO6 PCMT1 PSMD9 SUCLG2 RPL10 NSF NUP62 NPLOC4 HNRNPD AFDN PXDN HLA-G MOGS RPS12 RPL5 HUWE1 IGF2R PXN CLEC3B PSPC1 HSD17B4 SDAD1 MTREX MYH10 NQO1 HSF1 RMDN1 ADRM1 XRN2 BAG6 HDGFL2 CCT7 RPL4 PA2G4 MCFD2 MCM6 TGM2 RBM7 ERP44 WDR1 HADHA UBE2V2 SMG9 PLIN3 NOM1 H1-4 APMAP PASK HMOX1 ASAH1 PCNP PFDN4 CHLSN LCP2 HSPA5 ATP5PO RAD23B DYNC1I2 LACTB2 ZNF207 DDX6 PNPT1 CRIP2 KPNA2 POLE3 PRKCSH BID RPL22 PROC RHOG COG3 NUP54 HMGN1 COLGALT1 IPO4 ACOT9 SEC63 GPATCH4 ACAT1 ABCF2 USP15 RPA1 HACD3 SF3B3 ALDH18A1 PRKCI HMGB2 CYB5B SH3BGRL3 MYRF DYNLRB1 MIEN1 MAPK1 PALM2AKAP2 AIMP2 SEC24B IDH2 RBM17 GLRX3 DBNL NOP58 UBXN4 PSMD12 ATP1A1 ARHGAP29 SNAP23 TFG VAPB PCBP1 ERBIN P4HB PFKP PIN1 ECSIT YWHAG PSMD6 SPATS2L TPR IGF2BP3 RPL10A SLC1A5 ARPC1B TUBB3 EMC2

Column: mcr-22-0635_supplementary_table_s2_suppst2.xlsx-BAP1haplo_C5_strelka_muTect_som-GeneName
Caption: WGS MeT5A isogenics  Click here for additional data file
Genes (1762): KCNIP4 TRIM37 FHIT GLB1L ATG14 ATP11B EPCAM LDLRAD4 SYBU KCNU1 CDC42BPB HPSE2 LRP1B SUPV3L1 DEFB123 LIMK1 NAA15 AXDND1 NCAM2 NTN4 PPP1R36 SUPT16H CXCL13 BAZ2B CFTR CDH9 PKN1 CCDC146 BIK LSAMP TRPS1 NOVA1 COL14A1 DOCK2 MEGF10 PPP1R1C ATP6V1H PHF20L1 MYO1C KCNMA1 ZNF254 RASAL1 ATG4C RUNX1T1 ANK3 PLCXD3 ZFYVE26 PDE3B ZNF140 PRRC2B SLIT1 PRIM2 IPPK MSANTD3-TMEFF1 ELAVL2 SPTLC3 SSBP2 RGSL1 KISS1R ARHGEF10 ADCYAP1R1 FADS2 TMPRSS15 CTTNBP2 PTPRN2 PPM1H TMCC3 HSD17B3 CAPS2 AGPAT4 CES2 PDLIM5 MCTP1 UNC5D CYRIB FOXN3 DOCK1 HR CD5L DLGAP3 TTLL11 NAALADL2 LRRN1 AUH MSI2 ZNF184 MUC2 TNR SAP30 GALNT13 RAP1GAP2 ERBB4 SLC7A11 TFAP2D NSMCE2 ARHGAP29 DPYSL5 FUNDC1 NRG3 KMT2C SGSM1 AGMO NRXN3 UPF2 TUT4 DOCK3 CACNA2D3 NME7 MRRF CDH12 OR9Q1 MACROD2 ZFYVE9 RBBP8 SASS6 EPS8L3 PCDH11X CD48 KCNQ4 ZNF678 PRKCA NUP214 HYDIN TMCO1 MGAT4C PCDH15 EGFLAM CCDC149 YY1 PHF2 FRMD4A CHD6 CBLN1 NKAIN3 FAM168A XKR3 SPACA7 UBE2K PAPPA2 ATP8A2 CADPS HNRNPUL1 PMEPA1 RNF2 SLC30A9 PHF3 TSPAN19 ARNT2 TAFA2 TAF4 NKAIN2 CDH4 HCAR1 C2orf42 TENM1 SHISA9 PPP3CA GRM1 TMEM154 ABHD2 MRPS9 VWA3B FUT9 GNG7 DOK5 UHRF1 CRMP1 TMCC1 COL19A1 TSPEAR CTNNA3 ITPRID1 SLC38A12 SWT1 AGL CALHM1 PPP2R5C RIT2 ADAM23 KCNK13 KIF6 STK38 SS18L1 SYNM GALNT6 FANCM INTS7 PLEKHG2 FAM227B SBF2 EYS AP3B1 ZSWIM5 DYNC1I1 BRINP3 CCDC88A CHODL CFAP61 DNAJC6 SHBG ATP13A4 DPP9 MEIKIN SPOCK3 SLC44A2 KDM1B SETD3 PLCD3 NPAS3 CADM1 KIZ FAM107A APLP1 CFAP54 PRELID2 NABP2 COL18A1 IL1RAPL1 DCC PLOD3 SNX30 TOX EXD2 ANK2 SLC41A2 RNF150 LIMA1 RFX7 PRR7 RAD21 TSPAN5 CALD1 SEC24A ADAMTS2 TBPL2 ZBTB44 PLEKHH1 IRAG1 CCDC7 KCNJ3 MBD2 HIVEP1 HECW2 NBPF11 JMY NEB PON1 YARS1 BAP1 AAK1 NOL4 NBAS UTP20 DPY19L4 EPB41L3 LAD1 GGT1 EMCN ANKRD30A TBL1Y TRIM42 TLDC2 CFAP47 MLYCD TAFA5 PTRH2 ARHGAP6 TBX19 RGL3 SEMA6D TRPC4 EPAS1 AFF2 ZFPM2 HTR2C SPON1 KCNAB1 COPG2 WDPCP ADGRL4 MEIG1 EML5 PRAMEF15 ZNF564 GRIA1 PCBP2 CHFR RBP4 HERPUD1 BARD1 WDTC1 CRTC3 MYOM1 PODXL2 PYM1 DRD2 PLPPR4 TXNRD2 GYPE ZNF831 NRG1 FER EPHA7 GRB2 DNM3 ADGRG7 MIF LAMA1 EPS15L1 FAM193B SFXN5 THNSL1 TSHZ2 ACTA2 WASF1 PTPRM MARF1 GRIN3A MPDZ KLK14 RGS7 FGD5 SLC4A4 DOCK8 PPP2R2C NFATC1 ANKDD1B SOS2 PGBD5 MCM9 PIK3C3 ITGB1 DCTN5 LEKR1 INTS3 ELL BRAF MYRFL PRMT3 FGF1 MYO10 CSMD2 RUNX2 PGAP1 GLRX2 ZNF208 CTNND2 DENND1A NBEAL1 GALNT7 RDH12 TPTE2 SGSM3 WASHC2C ARHGEF35 ZNF845 ABCB9 NOTCH2 RBFOX3 CROT GALNT14 ARFGEF1 THBS4 ANKS1B ATRNL1 ZNF354A BCAM NCKAP1L ATN1 CYP19A1 ECSIT MYOF CHSY3 ELMO1 MYOCD SLC28A1 FMR1NB VPS13A TMEM132B NEGR1 XRCC1 CAVIN1 ZNF124 SMARCA2 GPATCH2 STARD6 FOCAD PTPRQ KHDRBS2 ZCWPW2 MFN2 ZNF445 LOXHD1 DNAJC1 RBM6 PGAP4 KIAA1328 CADM2 HS3ST2 YPEL5 SRGAP3 RGS14 TEP1 MYO3B LHX4 PKHD1 STK10 EDNRA RBMS3 CCDC170 FZD3 TLE3 CEP250 EYA2 FAM110B MYRIP ATP8A1 C16orf89 SEMA5A KCTD16 WWOX CHEK2 CLSTN2 ABI3BP CNOT6L IGSF21 NALF1 ZNF611 TRIM22 DARS1 KIF13A STAT5B FAM13A ST3GAL3 NLK PHLDA1 ERMAP ANKFN1 SLC8B1 KCNB2 B3GAT2 CERS6 CEP170 ITGAV ENTREP2 SMOC2 MROH2B XYLT1 SCARB1 DTNA SLC71A1 OPCML ASCC3 MAP3K5 MCF2 TCERG1L STXBP6 SPMIP7 CACNA1E L3MBTL4 HS6ST3 FAP FLI1 BMPR2 THSD7A RAD51 KALRN TMEM135 GABBR2 ROBO2 ZNF500 SULT1B1 TNFRSF4 TENM3 TUBGCP5 CELF5 THOC2 BANK1 NR5A1 SPATS2 SEL1L3 OGA MECOM INPP4B NRF1 NBPF1 TEF UNC5C KLHL20 SPECC1 CNTN1 TAOK3 CSN1S1 POTEM CFAP45 ULK4 TRIM67 CACNA1D PKNOX2 GORASP2 ZNF385D CNBD1 LYRM9 PHF21B IKZF2 TM4SF4 RUNX1 EPHA6 FAAH2 LRFN5 F13A1 FYB1 PLEKHA8 PRRC2C GPM6A SPEF2 CENPL C21orf58 PEMT LDLR ITPR1 CYP2C18 SNTG2 CDH13 TNPO3 NRXN1 TRIO TBL1X FOXP1 PIGN ENO4 KCNH1 ONECUT1 CSMD1 STK32B GABRB3 DAB1 CYP2C19 KPNB1 TRIM49B PTCH1 RIPK1 APBB2 ARHGAP39 RAI1 KDM7A POLA1 FNBP4 DLGAP2 WFDC3 DGKB PAK5 ZNG1B CYB5R4 ADARB2 BAIAP2 TMEM108 SORCS1 IARS2 COLGALT2 SLC16A7 TLE1 KCNQ3 CCDC152 HRNR CD300A NEK11 HEG1 SETBP1 STK3 NF2 OCA2 KLHL4 PAMR1 FCHO2 RPS3 CD8B TENM4 ADAMTS6 SPTSSA ISY1-RAB43 DHX9 FAM124A DUS2 CPS1 DGKG ABCA13 MOB3B DUSP9 GLRA3 WDR49 TGFB3 ARHGAP9 FGF6 POU6F2 CPNE8 C12orf42 GRID1 DOCK10 MGAM CNTNAP2 MRC1 DUSP15 ZSWIM6 SFMBT2 GPALPP1 RFTN2 ARHGEF9 AGBL4 THADA CHD7 ABCC9 CMKLR2 CAMKMT S100A7A SIPA1L1 AGTPBP1 TBC1D9 ABCC1 LRRC63 MGAM2 LIN28B CD163L1 SHOX ZMAT1 MEGF9 CELSR3 NR6A1 SLC4A10 SHANK1 LAMB4 QTGAL BCAR3 IMMT RAD1 MAN1A1 APOB MYT1L HEPH NUDT5 MBTD1 CHST9 SDHA TRIM69 PDE4B SLC6A2 GRIN2A MACROH2A1 EPB41L1 ZNF98 CCDC158 NFS1 INPP4A CPXM2 NTNG2 C3orf18 MGMT TAF5L PHYKPL RYBP WDR33 FAM13B SIL1 MSR1 KITLG PDE4DIP KANSL1L ZNF599 SUMF1 SH2B2 CA10 TENM2 EFCAB3 RIMBP2 PCP4 PRKN BLTP1 ZFC3H1 PCLO FRY TRERF1 MTMR8 HTR4 PLAGL1 ARHGAP15 ABCC11 EFCC1 DIAPH2 PLCB1 LUC7L CEP112 NBPF15 LRRC7 RASAL2 LEP UBE2E3 MAPK9 ITGA9 TMEM185A VSTM4 KDM5B ZNF292 MBD5 CFAP44 CARNS1 ECT2L C8orf48 EXOC8 HSPB8 REEP1 RTN1 H6PD KIAA1217 NDUFAF2 TXNRD1 FANK1 AUTS2 CHRNA4 FTO ZBTB22 TAFA1 ADAM22 EEA1 PAEP KCNC2 CARD14 LINGO3 TMEM45A ME3 AMOTL1 ST6GAL2 MKI67 LRRC10B FAM117B ZNF782 ABR FBXL4 CEP85 LYPLAL1 NOX4 GTF2H1 UBE3B RAI14 MYCBP2 FGF13 CKAP5 CCDC120 HNRNPK GPR158 SMURF2 PDGFD DTNB LYG1 MED26 SLC12A7 SLC9A3 ZNF568 CTNNA2 SNX7 RGS17 MAL AP3D1 FBN1 RALGPS2 DCDC1 TBCK TOGARAM1 OBSCN CRTAC1 FADS3 ZC3H7A OTOP1 RBM19 PCGF6 ABCG1 SVOPL SLC14A2 POC1B LRRC9 ATAD2B SHANK3 ATP8B4 DGKD NPR3 RPN2 FRK FNIP2 DLEU7 COL6A1 DUSP4 KLC1 VAV3 DNER GTF3C3 ACSS3 ARHGAP42 ATL1 CEP63 CCSER1 XIRP2 CHRDL1 ILF3 RSPO3 TBC1D5 SLC35F3 CDH8 SNCAIP LRMDA RPTOR CCDC3 RETREG1 GRIK2 RAD51AP2 CFAP418 TTC6 EGFR ZHX2 PLEKHA1 MAJIN DNAI4 HNF1A RYR1 VSNL1 ANGPT1 POLQ GALNT17 CCDC178 TMEM235 PAM ESRRG MROH9 ITGB3BP SLC6A13 RUSF1 CNTN6 ADAMTS19 LEPR DMGDH ACYP2 PATJ JAZF1 MAST2 KCND3 ROBO1 JPH2 ASAP1 PPARA TBC1D32 MYLK2 CIB4 YPEL1 KCNH7 TTC7B PKIB CHIC2 ST8SIA2 KCTD20 TRIP13 SRGAP2 ATXN2 LMX1A NREP FAF1 GAD2 TPK1 CDC14B CLSTN1 PCDH11Y GAP43 INVS ATRN SORCS2 RNF180 ALOX5 PLXNC1 COL4A5 EIF2B3 SEC24B LHFPL3 GATB RAB3D CCNA2 SPDYE5 EXOC4 KCTD2 RABGAP1L IMMP2L PCOLCE2 GARNL3 RYR3 TMEM176B SHF AMDHD1 CEP164 CASZ1 POLR3C TMEM179 SUGCT FRMD5 CATSPER3 FYN MIPOL1 TRIM8 MROH1 JAKMIP2 TMEM132C PREX2 ANO4 PRDM16 KCNJ12 SYTL3 C8orf34 SUGT1 IFT140 ST3GAL4 CFAP95 SIN3A SLC17A8 CAND1 STIP1 PTPRG CDH11 ST18 TRMT2B PRKD3 KNL1 PITPNM3 OPA1 ADGB ARHGEF10L APLF PSMC6 TMEM74B UBN2 ASB18 TENT5D IQUB ADAMTS17 HMGA2 MAPK10 NAV2 DDX6 USP11 WDR88 ADAM2 GLS MAN2A2 NCKAP5 PRUNE2 GRIK5 PTPRT FAM162B GSAP HHATL IFT88 ZNF385B LMBRD2 SLC6A17 SH2B3 MAP2K3 APBA2 ARHGAP20 PRDM10 PLEKHA7 ADAR CD46 BTNL9 STRN AGBL1 CRPPA ZFAND3 NFIB TMPRSS11D NME5 CUX2 ATAT1 IL17RA DNA2 ZNF704 C6orf118 BICD2 DYNC2H1 RILPL1 CENPP ADAMTS14 FAM174C BTBD1 GPR15LG XKR4 ALDH1L2 RPS6KA2 TACR1 CHL1 TCIRG1 ARID4A ZNF595 SMARCD2 UBE3D NMNAT2 MSRA ENOX1 ZNG1E TOM1L1 RTN4RL1 FMN1 PPFIA2 CMTM8 GPC5 TNFRSF11A AKAP7 CNTLN HMGCR CDK11B KDM5A PRKAG2 TOPAZ1 ANKS1A SCFD2 HERC1 BTN2A1 POTEA KSR1 TNKS SNX10 PSMF1 CACNG3 RNF125 FOXP2 BMP5 BCO2 C17orf67 LPP PTPRA SFMBT1 TRIM24 MROH2A CA1 SLC22A3 RBL1 ZCCHC3 COL25A1 OTOGL GABRB2 IRS2 MAN2B1 GRAP2 KDM2B ADAMTS20 C8orf74 HERC6 HIVEP3 EPHB1 ADD2 ZNF496 AK5 PCDH9 TBCD ATF3 KLHL11 ACSM2A DACH2 ACACA ZBTB16 SELENOT SLC9B1 MTNR1A HOXA3 RBPJ PSME4 FBXO15 MAML2 LTBP1 TRIM16 GREB1L UBASH3B CCDC102B LINGO1 HHLA1 FAM185A EPB42 NCALD GABRG3 COMMD1 GZMA DUSP29 RAB22A MUSK TTN BCL2L13 SYNDIG1 GHR ENO1 MEGF6 PARP8 TRPM8 NDST3 KLHL2 KANK4 PKD1L1 AJAP1 PLEKHO2 MYO1E ARB2A STOML3 ZNF668 ZNF45 PCNX3 CLTA RNF169 E2F5 LRRTM4 GCNT2 CLCA1 GNPDA1 ARHGAP11B RGPD1 HAGH MRTFB ABTB3 MIDEAS NCOR2 TMOD2 MLLT3 GANC TUBGCP3 RNF135 CPED1 ANKRD13B SIX4 FGF12 RSPO2 RANBP17 FAM194C POTEH COL4A4 LY86 FMN2 HECW1 ST8SIA5 MFAP3L IL1R1 LINGO2 CAMK4 PGM5 NENF METTL24 FANCD2 COL6A2 TOM1L2 GRM5 TSACC IGSF11 DNAJB2 PCDH7 MAGI2 SHANK2 CIC DDX54 KAZN PGBD1 QRSL1 VWA8 TRIQK PTGER3 CDHR2 PPP4R3A CATSPERE SETX NAA35 TEK MLH3 CPA6 SRRM3 MAP2K4 MYPOP SLCO5A1 CYP4F11 MYO1B PVALEF TACC2 MME ZMYM2 BBOF1 MET ZFP2 MALRD1 ADAMTS3 DCST2 BRIX1 SBNO2 KIF1A GALNTL6 DIP2C KIF13B ARL13B UBA6 GABPB2 MAP4 KIF21B DLG2 COL4A6 FAM227A CELF4 AKAP1 GKAP1 TTC27 SCYL2 NDST4 TNFRSF8 SPATA22 PRAG1 GTF3C1 NPFFR2 PKN2 NUBPL CNBD2 DLG5 WNT9B KPNA1 EPHA8 RELN CARS1 PRKD1 ELSPBP1 AKAP6 SPATA18 TMEM132D TRHDE LGALS9C ARID2 SLC17A6 SCAPER GRM8 HCN1 YPEL2 ATP6V1C1 SLCO3A1 NR4A3 UBB GTF2IRD1 MTUS2 TRIM36 GOLGA8B KCND2 ATR GASK1A VEZF1 PALLD ERC2 DUSP14 EYA4 SCAI PTBP2 UPK1B CNTN4 EPHA3 CAPN2 TRDN SOX5 KCNMB4 CCDC188 NLGN4X AGGF1 H4C2 HEATR3 TCF7L1 CCDC50 CDH18 DMD ACTR10 WRN FRMPD4 CYP2C9 SELP PPP1R12B ANKRD36C HNF4A ETS1 MKLN1 SYN3 ATP6V1B1 TAF2 FAM184A GRHL1 PRKCH LCLAT1 PPP1R9A EFCAB6 TEKT5 XRCC4 LMBR1 HHIP LRRC1 ADGRL2 ARHGAP36 MSH4 PHACTR3 OSBPL8 CDH10 PAK3 MROH8 PARD6G FSHR NBPF20 PAXBP1 EPS15 TMEM232 EDNRB GPHN ITCH FSTL5 ANKRD28 ZNRF1 NUFIP2 VIPAS39 EPB41L5 ZFY DNAAF9 PRMT9 ST6GALNAC3 CALN1 SREBF2 CDC16 LAMA2 PCDHB16 CPEB1 NUP210 DMXL1 PEAR1 MBNL2 DNM2 GPN1 NAV3 CACNA2D1 VWC2 CFAP96 LARGE1 RSU1 ZNF827 ZPBP RFPL3 FBXL13 WNT2B CNGB3 RALYL ATP11A NBEA AKAP12 MAST4 UBE2D3 BCL2L1 ZMYND8 C10orf105 ACTR3B STYK1 INSL6 ELP4 TYW1B GLB1L2 RNF217 FXR1 TRPM3 ATP2B2 SPO11 CDK19 MARK3 AFF3 CGNL1 CEMIP2 SYTL2 TSPOAP1 SKI PRMT8 PBXIP1 CDKL5 COL5A2 FBXW10B AMPH FBXO25 NCAPD3 CIZ1 ULBP1 IKZF1 SINHCAF NBPF9 GSC FRMD4B SLC2A7 CDH6 AGTR1 VGLL4 ITSN1 SEL1L2 EPRS1 SLC8A1 TSTD2 TMEM163 SCAMP1 POLR3B WDFY3 PLXNA2 GGNBP2 RIMS2 TPD52L1 MIMS1 CHCHD3 ATP9B STXBP5L SPHKAP GOLGA6L10 GTF2E2 ORC2 PTPRD PIWIL1 TATDN2 TRAPPC9 KRTAP5-9 ABHD16A CDYL RBMS2 SALL3 RASA3 REC114 SGCZ ZDHHC11 ZNF474 GRIK3 CADPS2 BFAR CERT1 CIRSR OPRD1 DERA DPP10 NLRP13 ITPR2 CACNG4 BPTF FAT3 ARPP21 LMF1 PXK RPRD2 ZNF335 SLC25A43 ATG7 TMIGD3 SRRM4 HSP90AA1 CCDC85A EHBP1 LRP2 PTPRK ZNF516 KIF26B RYR2 ATP10B ZDHHC13 NBPF12 HK1 PRAMEF4 PACRG GOLGA6L4 BCAS3 ADGRL1 NLGN1 ZBTB41 DNAH8 PCM1 TAF1L ALS2 GATC SPAG16 ADAMTSL1 LRRIQ3 OR2L13 GSTCD SYT6 GMEB2 ARAP2 SORBS2 NME8 ICAM2 SLC8A2 MPPED1 TRRAP SLC39A11 INPP5A PHLPP1 LRRC4C C1GALT1 SMYD3 GPC6 RPH3A SNX29 SSBP3 PARD3B ECE1 CYBRD1 LHFPL6 CECR2 THSD7B EPHA5 AP3S1 SNRK PDPK1 TMC7 ARHGAP24 HDAC9 KIF16B NEDD9 SHISA6 ITGB2 SH3GL2 GLG1 ESR1 ZNF652 IL3RA PAK1 DLGAP1 RAPGEF2 ELF1 RNF220 DOK6 AGAP1 ZNF804B INPP5B SSC5D DNAL4 MST1 TMEM184B MAGI1 OSTF1 CNTN5 LAMA4 MYO9B EFNA5 ARHGEF5 PDZRN4 GPLD1 ASIC2 MED16 SNAPC1 DMAC2L SASH1 UNC79 GRIA3 PBX1 ANKRD36 FERMT2 PLCH1 PHF14 MDGA2 SPRR2D SLC25A13 OSMR MEF2A PLXDC2 ZGRF1 CMSS1 SCML4 MPP7 YBEY SCN8A KIF2B MTX2 MEI4 TNS1 HS2ST1 FBXL17 FCGRT BCAR1 CFAP20DC NOX5 YTHDF2 WWP2 SLC34A2 FRMPD2 CASK DPF3 EBF1 CBX3 SUCLG2 ANKRD44 STT3B RNGTT CENPU STX4 CAMK2A ABCA9 UBR3 RBFOX1 MYO16 ADCY8 IQSEC1 ZNF423 SETD7 THUMPD2 BACE2 ELOA ANO10 RAPH1 WSCD1 DPP8 RNF222 PCDH19 MOV10L1 DST SIRAL2 CLIP1 RPH3AL TEDC1 TMC1 ARHGAP23 MAP4K3 TYW1 EIF4E SNTG1 SRL PPP1R13L C14orf132 TBC1D22A SLC25A21 AHCYL2 FOXO1 ZFP30 TEKT1 TPO DSCAM NR4A2 GALNT2 TGFBR3 PXDNL VEGFA XPO6 LRBA PDE4D PADI3 ANO3 FAM107B METTL2B LRRC75B NDUFA5 RRAS2 CFAP299 ARL4C SND1 ANKRD12 TRPC6 FKTN SSH1 CACNA1C CHST3 RGS5 PLA2R1 ABTB2 PLCL1 PRPSAP1 RBM27 NCOA3 MAP3K15 SDHAF4 QNG1 ATXN1 CSTF2T ELN SLC25A37 GRID2 TTC34 BTBD2 KCNH8 SH3KBP1 FNIP1 FAM135B TMX3 TTC28 UTRN CNTNAP3B CNTN3 KCNT2 AR DLGAP4 VWC2L TPD52 KSR2 ATXN7L1 SKAP1 ARK2C FNBP1 RARB OXSR1 ZNF318 ADCY2 KLHL1 SNAP91 ANO2 SAP30BP TSNARE1 MAPK8IP3 TNKS2 P2RY10 HBEGF USH2A USE1 DNAH10 TJP2 STPG2 PTPRE ITK PPP2R2A NHERF2 PAN3 GOLGA6L22 RGS3 ZNF267 DTWD2 SPIRE1 DOT1L FRMD3 RIPOR2 SSPN PARP16 TRPM4 GRM7 PDCD1LG2 ANKRD33B SF3A2 RFX3 PELI2 VPS13B SMPDL3B DNAJC13 NTM FOXJ3 CSMD3 TNIK RAPGEF1 MAML3 EPN3 CD200R1 SLC25A3 NT5M ATRAID STAM2 EED NT5C3A MAP7 TASOR PLBD2 SCARA5 PSKH1 SCAP CWC27 ODAD4 SLC15A1 SLIT2 NKAIN1 GRB14 NEDD4L HSPG2 NBPF14 CLEC12A
